Source: Rummagene, which extracts columns of genes from supplementary tables. Genes are given as human symbols even where the study used another organism, and not in the table's order.

Genes (14): CCL13, CCL17, CCL5, CCL8, CSF2, CXCL13, FGF6, FGF9, IGFBP3, IL15, IL6, IL7, THPO, TIMP1
Column: PRM2022-1119014.nxml--Cytokines
Caption: primary lung, colorectal, liver, ovarian, bladder, renal, breast and prostate tumors are given in **Table 4**  Relationship between cytokines and primary cancer preradiotherapy and postradiotherapyLungIGFBP4IGFBP3MIFRANTESTARCBDNFNAP-2TIMP-1MCP-2TGF-β1TNF-α

Genes (8): BDNF, CCL17, CCL5, CCL8, IGFBP3, IGFBP4, MIF, TIMP1
Column: PRM2022-1119014.nxml--Primary_cancer

Paper: PMC9287001
